Paper: PMC10900729
Source: Rummagene, which extracts columns of genes from supplementary tables. Genes are given as human symbols even where the study used another organism, and not in the table's order.

Column: 13148_2024_Article_1644.nxml-Table_2-Nearest_genes
Genes (18): ALOX12B, ANKRD1, CCDC85A, COA7, COL6A5, DDX39B, ENO1, EYA1, IL20RB, ING3, KCNK10, MYOZ1, NUBP2, SHANK2, SHB, STK24, TIPE3, VAX2

Column: 13148_2024_1644_MOESM2_ESM.xlsx-Table_S1_Vitamin_C_DMCs-Unnamed_3; 13148_2024_1644_MOESM2_ESM.xlsx-Table_S11_Longitudinal_analysis-Unnamed_3
Genes (408): ABCB1, ABCB5, ABCC1, ABCC11, ABL2, ABTB2, ACSL6, ADCK1, ADRA1B, ADRA1D, AFTPH, AHDC1, ALAD, ALG1L2, ALOX12B, ALX4, ANKRD1, ANKRD30A, AP1B1, AP3B1, AQP12A, ARHGAP22, ARHGEF16, ARID1B, ARL4C, ARSG, ASCC3, ASGR1, ATG3, ATOH1, ATP1A2, ATXN1L, B4GALNT3, BAIAP2, BANF2, BBOF1, BCKDHB, BCL11A, BHLHE41, BICDL2, BIN1, BLM, BLOC1S2, BNIPL, BUD13, C14orf119, C1QBP, C20orf204, C2CD2, C2orf42, CA6, CALHM4, CAPN8, CAPN9, CASZ1, CBFA2T2, CC2D1A, CCDC157, CCDC85A, CCL4, CCR4, CD200R1L, CDH22, CDH24, CDH3, CDH4, CDK6, CDK7, CELSR1, CFAP46, CFAP70, CHIT1, CHLSN, CHRD, CHRNA9, CHSY3, CLDN10, CLDN23, CLEC4M, CLIP4, CLMN, CNR1, CNTN2, COA7, COG7, COL23A1, COL6A5, COPS8, CORO7, COX4I1, COX6B1, CPNE8, CPZ, CRABP2, CRAMP1, CRYAA, CUEDC1, CYYR1, DAB2, DALRD3, DCLK3, DDO, DDX39B, DEF6, DHRS12, DISC1, DLL4, DMRTA2, DNAJC22, DNMT3L, DPP10, DPYSL5, DUSP22, DYRK1B, EEF2KMT, EIF3E, ELFN2, ELP1, EMILIN1, ENO1, ENPP6, EPM2A, EVA1A, EYA1, FADS6, FAM193A, FAM222A, FAM78B, FER1L6, FGR, FHL2, FOXI3, FOXO3, FOXP4, FXYD1, GATA4, GBA3, GJA8, GNPTAB, GNPTG, GPD2, GPRC5C, GRIA1, GRIK1, GRK5, GRM4, GSDMD, GTF2H1, GTPBP2, HAUS4, HERC6, HEYL, HINT3, HJURP, HMBOX1, HOMER2, HOXC11, HSF1, HSPA12A, HTRA1, HUS1, IFI6, IL17REL, IL20RB, ING2, ING3, INS-IGF2, IPO5, IQCC, IRAG1, IRF8, ITGA2, ITGA8, JAKMIP3, JMJD1C, KCNC3, KCNK1, KCNK10, KCNK4, KCNQ1, KDM4C, KIAA0930, KIF13A, KIF17, KIF26B, KIFC3, KLF17, KLHL29, LAMB4, LAPTM4B, LARP4B, LETMD1, LGALSL, LHPP, LMF1, LPIN1, LRAT, LRBA, LRCH1, LRRC27, LRRTM3, LTB4R, LTBP1, LYRM4, MAGEF1, MAP3K13, MAPK8IP3, MCPH1, MEA1, MED11, METTL15, METTL17, MINDY2, MIS18A, MIS18BP1, MLLT1, MPHOSPH8, MPRIP, MRAS, MRPS5, MRRF, MTA1, MTHFD1L, MTUS1, MYL10, MYL4, MYOM2, MYOZ1, N4BP3, NAA40, NAXE, NDUFS2, NEU4, NFE2L2, NKAIN2, NKX2-2, NME9, NR2F2, NRXN3, NTHL1, NTN1, NUBP2, NUP153, NUP205, NUP98, OCA2, OCLN, OPRM1, OR6C2, PALD1, PBX1, PBX3, PCDHB16, PDE2A, PDE3B, PDE4B, PDGFA, PDGFRA, PDLIM2, PELI3, PGAM2, PHF21A, PHLPP1, PIK3CG, PLCE1, PLEKHA2, PLEKHA6, PLEKHA7, PLIN3, PLPP2, PLXNB1, PNPO, POLL, POLR2H, POMC, PPCDC, PPFIA1, PPP1CB, PPP1R1A, PPP3CC, PRELID2, PRG4, PRICKLE1, PRKAG1, PTPN2, PTPRN2, PTPRT, PYY, QTMAN, RAB11FIP1, RAB36, RAB3C, RAB7A, RARA, RASA3, RBM20, RBM8A, RCC2, RCN2, RIMS1, RIT2, RMDN1, RNF145, RNPEPL1, ROR2, RPA1, RPL13A, RPS16, RPS6KA2, SALL3, SDCBP, SEPTIN8, SESN1, SEZ6, SH2D5, SH3PXD2A, SHANK2, SHB, SHQ1, SIGMAR1, SIK2, SKIC3, SLC25A37, SLC30A10, SLC35B1, SLC35C1, SLC39A10, SLC45A4, SLC4A4, SLC6A17, SLC6A6, SLCO6A1, SMIM20, SMTNL2, SNUPN, SNX22, SNX24, SOX17, SP7, SP9, SPATA4, SPTBN2, SRSF6, SSR1, STAT5B, STK24, SUCLA2, SUGCT, SUPT3H, SUSD4, SYNJ2, SYT6, TACC2, TAF2, TANC1, TBC1D7, TECPR2, TIFAB, TINAGL1, TIPE3, TLCD4, TMCC3, TMEM266, TMEM86B, TMPRSS13, TMPRSS2, TMUB2, TNNI1, TNNI3, TNR, TOX, TRAF3, TRAP1, TRIM34, TRIM35, TSLIG3A, TTYH1, TUBA4B, TUBB2B, TUBGCP5, TXNDC5, UBAP1L, UBE2I, UCHL3, UHRF1, URI1, USO1, USP54, VAV2, VAX2, VDAC1, VDR, VWA7, VWC2L, WDR19, WDR45B, WIPF2, WWOX, ZCCHC24, ZDHHC7, ZEB1, ZFAT, ZNF213, ZNF217, ZNF222, ZNF395, ZNF706, ZSCAN5A

Column: 13148_2024_1644_MOESM2_ESM.xlsx-Table_S2_Vitamin_C_DMRs-Unnamed_3
Genes (26): ADARB2, ANO1, CCKBR, CDH24, COL6A5, DDO, DGKZ, ESR1, FKBPL, FOXP4, GNAS, GRID1, GSTT1, KIAA0040, MRAS, MRPL11, NFATC4, NTNG1, PDXK, PLEKHA6, RBM20, SEPTIN8, SLC29A1, TMEM232, VAX2, VWA7

Column: 13148_2024_1644_MOESM2_ESM.xlsx-Table_S3_EWAS_Trait_DMCs-Unnamed_1
Genes (152): ABCB1, ACSL6, ADRA1B, ADRA1D, AHDC1, ALG1L2, ALX4, ANKRD30A, AQP12A, ARID1B, ARSG, ASGR1, ATP1A2, BAIAP2, BCL11A, BICDL2, C14orf119, CA6, CALHM4, CAPN8, CCL4, CDH22, CDH24, CDH4, CDK6, CDK7, CHRD, CLIP4, CLMN, COG7, COPS8, CPNE8, CRABP2, CYYR1, DAB2, DALRD3, DDO, DDX39B, DNAJC22, DUSP22, EEF2KMT, EYA1, FAM193A, FGR, FHL2, FOXI3, FOXO3, FXYD1, GATA4, GBA3, GJA8, GPD2, GPRC5C, GRIK1, GSDMD, GTF2H1, HERC6, HOXC11, HUS1, INS-IGF2, IRF8, JAKMIP3, JMJD1C, KCNC3, KCNK1, KCNQ1, KDM4C, KIF17, LAMB4, LAPTM4B, LETMD1, LHPP, LRAT, LRRC27, LTB4R, LYRM4, MAGEF1, MCPH1, MPHOSPH8, MYL10, MYL4, MYOM2, N4BP3, NDUFS2, NR2F2, NUP153, NUP205, NUP98, PBX3, PDGFRA, PDLIM2, PELI3, PGAM2, PHF21A, PIK3CG, PLEKHA2, PLEKHA6, PLXNB1, PNPO, POLR2H, PPCDC, PRELID2, PRICKLE1, PTPN2, PTPRN2, PYY, RAB11FIP1, RARA, RBM20, RCC2, RIMS1, ROR2, RPL13A, SH2D5, SHANK2, SHB, SHQ1, SKIC3, SLC25A37, SLC4A4, SMIM20, SNUPN, SNX22, SOX17, SP9, SPATA4, SPTBN2, SUGCT, SUPT3H, SUSD4, SYNJ2, SYT6, TANC1, TINAGL1, TIPE3, TMPRSS13, TMPRSS2, TNNI3, TRAF3, TRIM34, UBE2I, UCHL3, UHRF1, VAV2, VAX2, VWC2L, WDR45B, WWOX, ZCCHC24, ZDHHC7, ZNF222, ZSCAN5A

Column: 13148_2024_1644_MOESM2_ESM.xlsx-Table_S4_MMEF_DMC-Unnamed_3
Genes (1238): ABCA4, ABCB9, ABCC4, ABCF1, ABCG1, ABHD12, ABR, ABRA, ABTB2, ABTB3, ACADL, ACADM, ACADS, ACCS, ACE, ACKR5, ACMSD, ACTA1, ACTB, ACTN4, ACTR3, ADAM12, ADAMTS10, ADAMTS12, ADAMTS16, ADAMTS17, ADAMTS19, ADAMTS7, ADARB2, ADAT3, ADCK1, ADCY2, ADCY4, ADCYAP1, ADGRL2, ADHFE1, ADM2, ADORA1, AFF3, AGAP1, AGPAT3, AHNAK2, AIFM3, AKAP10, AKAP13, AKAP9, AKNA, ALG6, AMER2, ANAPC1, ANGPTL5, ANKRD10, ANKRD11, ANKRD28, ANKRD54, ANKS1B, ANKS3, ANKZF1, ANO9, ANXA2, ANXA3, AP2A1, AP2A2, AP3B2, APLP2, APOBEC3G, APOM, ARFIP2, ARHGAP10, ARHGEF11, ARHGEF7, ARID1A, ARID3A, ARMC2, ARMH4, ARNT2, ARPC5L, ARRDC4, ASAP1, ASAP2, ASB1, ASB7, ASIC2, ASNS, ATG4D, ATG7, ATOSA, ATP10A, ATP11A, ATP2B2, ATP2B4, ATP6V0A2, ATP6V1H, AVEN, B3GALT6, B3GAT3, B3GNT5, B4GALT6, B9D1, BABAM1, BABAM2, BACE2, BAHD1, BAIAP2, BAIAP2L2, BANP, BAP1, BBOX1, BBS2, BBS5, BBX, BCAS4, BCKDHA, BCKDK, BCL6, BCL9L, BDH1, BDKRB2, BEAN1, BICRAL, BIRC3, BLCAP, BLTP3B, BMERB1, BMP1, BNIP2, BTBD9, BTRC, C15orf61, C1QTNF7, C1orf115, C2CD4D, C2orf80, C4BPA, C9orf57, CACNA1C, CACNA1D, CACNA1I, CALN1, CALY, CAMKV, CAMTA1, CAPZB, CASP7, CAST, CATSPERB, CAV2, CBLN1, CCDC142, CCDC167, CCDC171, CCDC185, CCDC30, CCDC39, CCDC81, CCDC88A, CCDC91, CCDC92, CCN1, CCNL1, CCNY, CCPG1, CCR6, CD34, CDC25C, CDH4, CDH5, CDH8, CDK10, CDK15, CDK5RAP2, CDK5RAP3, CDKAL1, CDKN2AIP, CDO1, CDV3, CEBPB, CELF2, CELSR3, CEP128, CEP70, CFAP298, CFAP53, CFAP61, CFAP70, CFAP74, CFAP99, CHKA, CHN2, CHP2, CHRM3, CHRNB4, CHST15, CHST3, CHURC1, CIAO1, CLASP1, CLASP2, CLIC4, CLIC5, CLIP1, CLK2, CLN3, CLN8, CLSPN, CLSTN1, CLSTN2, CLU, CMIP, CMTM7, CNOT4, CNR2, COBL, COG2, COG5, COL15A1, COL18A1, COL19A1, COL20A1, COL23A1, COL24A1, COL25A1, COL2A1, COL3A1, COL4A2, COLEC11, COMP, COPG1, COPG2, COPRS, COPS7A, COPZ1, CORO2B, CORO7, COX14, CPD, CPNE5, CPNE6, CPVL, CR1L, CRADD, CREM, CRTAC1, CRYBG3, CSF1, CSNK2A2, CSNK2B, CST3, CSTL1, CTCFL, CTNND2, CUX1, CXCL8, CYB561D1, CYB5D2, CYP11A1, CYP1A1, CYP27C1, CYRIB, DAAM1, DAB1, DDIT3, DDR1, DDX10, DDX59, DDX6, DEPDC1B, DGAT2, DGCR8, DHCR7, DHDDS, DHRS3, DHX15, DHX32, DIAPH1, DIDO1, DIP2B, DIP2C, DMRTB1, DNAAF5, DNAJC12, DNAJC5, DNASE1L2, DNMT3A, DOCK1, DOCK2, DOCK9, DPM3, DPP6, DPY30, DRAM2, DRAXIN, DSCAML1, DTL, DTNBP1, DUSP26, DXO, DZIP1, E4F1, ECD, EEF2, EEF2KMT, EFNA2, EHBP1, EIF3D, EIPR1, EMC1, EN1, ENPEP, EP300, EP400, EPC2, EPHA4, EPHA6, EPHB6, EPS15L1, ERAP1, ERI3, ERMARD, ESRP2, ETS1, EVI5L, EXD1, EXOC3L4, EXOC6, EXOSC1, EXTL3, F11R, F7, FAAP24, FAH, FAM110C, FAM177A1, FAM177B, FAM181A, FAM204A, FAM229B, FAM47E-STBD1, FAM78B, FARP1, FARP2, FARS2, FASTKD2, FBLN1, FBLN2, FBN1, FBXL16, FBXL18, FBXL2, FBXL8, FBXW11, FBXW5, FBXW8, FCHSD2, FDX1, FERMT2, FGD5, FGF20, FGF3, FGFR1OP2, FGG, FIZ1, FKBP15, FLT1, FMN2, FN3K, FNDC5, FOXC1, FOXK1, FOXL1, FOXN3, FOXO3, FOXP1, FOXP2, FREM2, FRMD8, FRMPD1, FRS2, FSTL4, FTMT, FTO, FXYD3, FYN, FZD5, GAB1, GAB4, GALC, GALNT3, GALNT9, GAS7, GCM1, GCNT2, GFM1, GFPT1, GFPT2, GGH, GINS2, GKN2, GLRX, GLUL, GMPR2, GNAI2, GNB1, GOLGA8B, GOT2, GPANK1, GPATCH8, GPC6, GPD2, GPIHBP1, GPR55, GPR68, GPR88, GPRC5C, GPS1, GPX5, GRAP2, GRB10, GRB14, GRHL2, GRIK3, GRINA, GRM4, GTF2F2, GTF3C1, GTF3C3, H1-4, H3C1, HAS1, HBS1L, HCAR2, HCN3, HDAC11, HDAC4, HDDC2, HECTD1, HECW2, HERC4, HES5, HGF, HLA-DOA, HM13, HMGCS1, HMGXB4, HNRNPAB, HNRNPD, HNRNPK, HNRNPM, HOMEZ, HOXA1, HRAS, HS3ST1, HS3ST6, HS6ST1, HSF2, HSPA4L, HTR7, HTRA1, ICE2, IDH2, IFI27, IFNG, IFT140, IGFL4, IGSF21, IGSF22, IGSF3, IHO1, IK, IKZF1, IL17B, IL7, IMMP2L, INA, INPP5A, INPP5F, INSIG1, INSR, INTS1, INTS6, INTU, INVS, IPO11, IPPK, IRF8, ISG15, ISLR, ISX, ITGA4, ITGAE, ITGB1, ITGB1BP1, ITLN2, ITPK1, ITPR1, IWS1, JAKMIP1, JAKMIP2, JAM2, JMJD1C, JOSD2, KALRN, KATNB1, KAZALD1, KCNAB2, KCNH8, KCNJ15, KCNK4, KCNK9, KCNN3, KCNQ1, KCNQ4, KCNS2, KCTD16, KCTD2, KCTD20, KCTD4, KDM1B, KDM2A, KHDRBS3, KIAA0825, KIAA1755, KIFC1, KLF12, KLF5, KLF7, KLHL8, KLRD1, KMT2B, KNDC1, KRTAP19-2, KRTAP5-9, L3MBTL1, LAMB4, LAMP3, LAMTOR4, LARGE1, LARP4, LAT, LATS1, LAX1, LCE1D, LCORL, LDB1, LEP, LGALS13, LGALSL, LHFPL2, LHPP, LHX3, LHX5, LHX8, LHX9, LIG3, LIN28B, LIN37, LIN54, LLGL2, LLPH, LMNB1, LMO1, LOXHD1, LOXL2, LPAR2, LRBA, LRIG1, LRIG2, LRIG3, LRRC1, LRRC2, LRRC28, LRRC40, LRRC4C, LRRC55, LRRTM4, LTBP3, LYPD3, LYPLAL1, LZTS3, MAB21L4, MACF1, MACROD2, MAD1L1, MADCAM1, MAEL, MAFF, MALT1, MAMDC4, MAP2K1, MAP2K2, MAP2K4, MAP3K21, MAP3K9, MARCKS, MARK3, MBIP, MBNL1, MBOAT7, MCAM, MCF2L, MCM10, MCPH1, MDC1, MDGA1, ME3, MED27, MEF2A, MEF2D, MFSD8, MGP, MGRN1, MIB1, MICAL2, MICALL2, MIER2, MINDY2, MKLN1, MLLT3, MLPH, MMADHC, MMP15, MNMIP1, MOB2, MOB3A, MOCS2, MPIG6B, MPZL1, MROH5, MRPL12, MRPL13, MRPL16, MRPL42, MRPS14, MRPS16, MRPS34, MRTFA, MS4A4A, MSH2, MSI2, MTHFD1L, MTIF2, MTIF3, MTMR3, MTNR1A, MTSS2, MVD, MXD4, MXI1, MYB, MYC, MYDGF, MYLK, MYO18B, MYO1C, MYO1D, MYO1E, MYO3B, MYO9A, MYOM2, MYT1L, MZT1, N4BP1, NAB2, NABP1, NACA, NACA2, NAPB, NARF, NAV3, NBAS, NCALD, NCK1, NCK2, NCOA2, NCSTN, NDUFA5, NDUFAF8, NEBL, NELFE, NELL2, NEU1, NEU2, NEURL1B, NEUROD1, NF1, NFE2L2, NFKB2, NFKBIL1, NGEF, NGFR, NICOL1, NIPA1, NKD2, NKPD1, NME1-NME2, NMT1, NMUR1, NOL4, NOP9, NOS1AP, NOS2, NOS3, NOTCH1, NOTCH4, NOTUM, NPHP4, NPM1, NR1H4, NRCAM, NRG1, NRXN1, NSD2, NT5DC2, NTM, NTPCR, NUAK2, NUDT16L1, NUDT17, NUDT3, NUFIP2, NUMA1, NUP210, NUTM1, OARD1, OBSL1, OCIAD2, ODAD1, ODC1, ODF1, OGA, OGFRL1, OLA1, OLR1, OPRM1, OR1L6, OR2L13, OR52K2, OR6S1, OS9, OSBP, OSBPL6, OSBPL9, P2RY2, P3H1, PACRG, PACS1, PACSIN2, PADI1, PAN3, PANK4, PANX1, PAPOLA, PARD3, PATE3, PAX7, PBX1, PCCA, PCED1B, PCF11, PCGF5, PCNT, PCNX1, PCYOX1L, PDCD6IP, PDCD7, PDE4B, PDE8A, PDGFB, PDIA2, PDLIM2, PDLIM3, PDZRN3, PEPD, PFN2, PGAP2, PGGT1B, PGM5, PGP, PGS1, PHACTR1, PHACTR3, PHF14, PHF21B, PHLDB3, PHTF1, PHYHIPL, PIAS4, PIEZO1, PIGG, PIGO, PIGU, PIGX, PIK3C2A, PIK3C2B, PIK3CD, PISD, PJA2, PKD2, PKN2, PKNOX1, PKNOX2, PLD1, PLEKHA2, PLEKHA6, PLEKHH1, PLPP1, PLSCR4, PMP22, PNLIPRP1, PNN, POGK, POLR3C, POP4, POPDC2, POU4F3, POU6F2, PPM1J, PPP1R1A, PPP1R37, PPP2R1B, PPP2R2B, PPP3R1, PPP4R3B, PRDM1, PRDX2, PRF1, PRICKLE1, PRICKLE2, PRKAA1, PRKAR1B, PRKAR2B, PRKCE, PRKCH, PRKCI, PRKCZ, PRKD1, PRKDC, PRKN, PRLR, PRMT2, PRPF38A, PRPF40A, PRR23A, PRR7, PSMG1, PSTPIP2, PTMA, PTPRG, PTPRN, PTPRN2, PTPRU, PUM2, PWWP2B, PXMP2, PXN, PYGO1, QSER1, RAB11FIP1, RAB11FIP5, RAB23, RAB3IL1, RAB5C, RAB6A, RAB7A, RAD51, RAI1, RALGDS, RANBP10, RANGAP1, RAP1GAP2, RAPGEF1, RAPGEF2, RASA3, RASAL1, RASGEF1A, RASSF6, RB1CC1, RBBP8, RBFOX1, RC3H2, RCN1, RCN2, RD3L, RDH11, REG4, RELB, RFWD3, RFX3, RGS12, RGS3, RHPN2, RIMS4, RING1, RIPOR2, RMP64, RNF114, RNF126, RNF182, RNF220, RNF4, RNF41, RNF8, RPA1, RPL10L, RPL18, RPL23A, RPL5, RPRD2, RPS11, RPS6KA2, RPTOR, RREB1, RUFY3, RUNX1, RUNX2, RUNX3, RXRA, SALL3, SARDH, SASH1, SCAND3, SCGB3A1, SCP2D1, SCUBE2, SDCCAG8, SDF4, SELENOK, SELENON, SEMA3D, SEMA3E, SEMA4B, SEMA4D, SEMA4G, SEPTIN8, SERINC2, SERTAD4, SETD1B, SETX, SEZ6, SFSWAP, SFXN5, SGMS1, SH2D3C, SH3PXD2B, SH3RF2, SH3RF3, SHC1, SHH, SHISAL1, SIPA1L3, SKAP2, SKOR1, SLC13A5, SLC14A1, SLC14A2, SLC16A7, SLC22A16, SLC24A1, SLC25A11, SLC25A17, SLC2A9, SLC31A2, SLC35B2, SLC38A7, SLC38A9, SLC4A2, SLC4A5, SLC5A11, SLC5A3, SLC5A9, SLC66A3, SLC6A15, SLC6A18, SLC6A3, SLC6A5, SLC7A4, SLC7A6, SLCO1A2, SLIT2, SLIT3, SMARCA5, SMARCD1, SMARCD3, SMIM19, SMOC1, SMOC2, SMUG1, SMYD3, SNAP23, SNAPC1, SNORC, SNTB1, SNU13, SNX16, SOCS2, SOD1, SOX18, SP4, SPAAR, SPACA9, SPAG6, SPATA20, SPEM2, SPMIP3, SPON1, SPPL2B, SPRY2, SPTBN2, SPTSSA, SSH1, SSTR3, ST3GAL3, ST6GAL1, STIL, STIM2, STK16, STK24, STK25, STN1, STOX1, STOX2, STRIP1, STRIT1, SUCLA2, SUCLG2, SUFU, SUN2, SUPT3H, SURF6, SUSD6, SYMPK, SYN3, SYNE1, SYNPR, SYPL1, SYT13, TAAR8, TACO1, TAF1D, TAF4, TAF6L, TAGLN2, TANGO2, TARBP2, TASOR2, TAX1BP1, TBC1D5, TBC1D9, TBCCD1, TBX20, TBXA2R, TCF12, TCF3, TCF7L1, TCN1, TEK, TENT5C, TERF1, TET1, TET3, TEX15, TEX264, TFAP2A, TFCP2L1, TFG, TGFB3, TGM3, THBS2, TIGIT, TIMM44, TIPE1, TJP3, TLE3, TLK2, TLN2, TLR2, TM4SF18, TM4SF5, TMC3, TMEFF2, TMEM132C, TMEM165, TMEM18, TMEM184B, TMEM196, TMEM201, TMEM51, TMEM63A, TMEM94, TMEM98, TMOD2, TMOD3, TMTC2, TMX4, TNFAIP2, TNFRSF9, TOP1MT, TP53I11, TPD52, TPGS1, TPX2, TRABD2B, TRAF5, TRAPPC11, TRAPPC14, TRIM47, TRIM55, TRIM68, TRIO, TRIOBP, TRIP13, TRMT2A, TRMT44, TRMT61B, TRPM2, TRPM4, TSLIG3A, TSPAN10, TSPAN32, TSPEAR, TTC23, TTC39A, TTLL9, TTN, TUBA1C, TUBB6, TUBGCP3, TUT4, TWIST1, TWSG1, TXNL1, UACA, UBAC2, UBASH3B, UBE2J2, UBE2N, UBE2QL1, UBTF, UBXN1, UCHL3, UFD1, UHRF2, UNC5C, UNC79, UNCX, UNK, UPP2, UQCRB, URI1, USP13, USP2, USP24, USP25, USP35, USP38, USP40, USP43, USP46, UTS2B, UVSSA, VGLL4, VPS11, VPS13B, VPS13D, VPS25, VPS37B, VPS52, VWA1, VWA8, WASF3, WASHC3, WBP1L, WDR17, WDR41, WDR90, WEE1, WFDC2, WFIKKN2, WHRN, WIPI2, WNT1, WNT7A, WWC2, XDH, XIRP1, XPA, XPO1, XPO6, XYLT1, YIF1B, YLPM1, YPEL3, YTHDC1, ZBTB20, ZBTB32, ZBTB46, ZBTB9, ZDHHC3, ZDHHC5, ZFAND2A, ZFAND3, ZFAT, ZFHX3, ZFP2, ZFP90, ZFYVE28, ZIC2, ZKSCAN5, ZMIZ1, ZMYND11, ZNF148, ZNF197, ZNF219, ZNF280D, ZNF365, ZNF44, ZNF451, ZNF462, ZNF469, ZNF471, ZNF500, ZNF521, ZNF568, ZNF585B, ZNF608, ZNF622, ZNF644, ZNF655, ZNF672, ZNF7, ZNF703, ZNF736, ZNF839, ZNRF1, ZRANB1, ZSWIM3, ZSWIM4, ZZEF1

Column: 13148_2024_1644_MOESM2_ESM.xlsx-Table_S5_MMEF_DMR-Unnamed_3
Genes (25): ABCA13, ACTR3, ANKRD33, ATP6V1H, CACNA1C, CCDC185, CHMP6, CMTM7, DPEP3, FAM110A, FARP1, FGFR2, FIGLA, GNAS, GPR88, KCNAB2, L3MBTL1, MAEL, NMUR1, POU5F1, RB1CC1, SLC39A4, SYNPR, TNNT1, UPP2

Column: 13148_2024_1644_MOESM2_ESM.xlsx-Table_S6_wheeze_DMC-Unnamed_3
Genes (666): AACS, AAMP, AARS1, AASDH, ABHD17A, ACBD4, ACOX2, ACSF3, ACSL6, ADAP1, ADARB2, ADGRB1, ADIPOR2, ADRB3, AK7, AKT1S1, ALAD, ALCAM, ALG10, ALG9, ALKAL2, ANKRD11, ANP32E, AP1AR, APBA1, APTX, ARFGEF1, ARHGAP17, ARHGAP26, ARHGAP39, ARHGEF4, ARHGEF7, ARMC7, ARMC8, ASAP2, ASIP, ATIC, ATL1, ATOH8, ATP13A3, AZIN2, B4GALNT4, BAG6, BIRC6, BLK, BLMH, BLNK, BMAL1, BMERB1, BOLA2, BORCS5, BRD4, BSDC1, BTF3, C10orf53, C1GALT1, C1R, C20orf204, C2CD3, C5AR1, C6orf118, CAB39, CABP7, CACNB2, CACYBP, CADM1, CALCR, CAMK2D, CARTPT, CASKIN1, CASZ1, CCDC127, CCDC184, CCDC25, CCDC60, CCDC87, CCDC93, CCHCR1, CCNK, CDC123, CDC42EP3, CDC50A, CDH18, CDH5, CDHR3, CDK11B, CDK15, CDK5RAP1, CDK5RAP2, CDKAL1, CEMIP, CEP135, CEP170B, CEP63, CFAP410, CFAP418, CHCT1, CHD4, CHID1, CHLSN, CHMP2B, CHRD, CHRM3, CHST10, CKAP4, CLASP1, CMIP, CMTM8, CNPY4, CNTNAP2, COA3, COL4A2, COL5A1, COL9A3, COPG2, CPB2, CRAMP1, CREB5, CRISP1, CSDE1, CSMD1, CTDP1, CTR9, CUL1, CUX1, CYB5A, CYP2C9, CYP2R1, CYP4F22, DAB1, DAB2IP, DAD1, DARS2, DAZAP2, DDAH1, DDX20, DDX5, DEGS2, DEPDC5, DHH, DLG4, DLGAP1, DLGAP2, DLK1, DLL1, DNAJB11, DNASE1L3, DOCK10, DOCK6, DOLPP1, DPH1, DPYSL3, DRC4, DSCAM, DTD1, DTWD1, DUSP2, E2F6, EDARADD, EDEM3, EDN2, EDNRB, EEF2KMT, EEPD1, EGFLAM, EGFR, EGR3, EHBP1, ELF2, ELMOD1, EMC8, EML2, EML3, EML4, ENTPD1, ESCO2, ESF1, ETS1, EVX1, EXOC2, EXOC4, EYA1, FAM114A2, FAM135A, FAM171B, FAM177A1, FASLG, FBXO21, FGF14, FGFRL1, FGR, FIGNL2, FLT1, FMN1, FOXK1, FOXP1, FRA10AC1, FRMD4A, FRY, FSTL1, FTO, FUT9, GABRB3, GALNT2, GALNT9, GALNTL6, GATC, GCFC2, GFRA2, GGA1, GGH, GINS3, GJA3, GJA8, GK5, GLG1, GLT1D1, GLTPD2, GNAL, GNAO1, GNAQ, GNLY, GNPTG, GP2, GPAT3, GPN2, GPR107, GPR108, GPR149, GRIN2B, GRM4, GSTT1, GSTT4, GTF3A, GTF3C3, GTPBP3, GULP1, HAPLN1, HDAC4, HES1, HEYL, HHIPL2, HIVEP1, HLA-DOB, HLCS, HMGB1, HMGN4, HNRNPA2B1, HS6ST1, HS6ST3, HSD17B12, HSF2BP, HTR3B, ID2, IFT122, IGF1R, IGF2BP3, IGFBP3, IGHMBP2, IGLL1, IGSF21, IL15RA, IL17B, IL34, INCENP, INKA2, IREB2, ISLR, ITGB3, ITPR1, JAG1, JMJD8, KATNA1, KAZN, KCNB1, KCNB2, KCNG2, KIAA0040, KIAA0586, KIF26A, KIFAP3, KIRREL3, KLC2, KLHL29, KLHL5, KRTAP21-3, KRTCAP2, KSR2, L3MBTL2, LACTB, LAMC3, LETM1, LHX1, LIF, LIMS1, LMF1, LMNTD1, LOXL4, LPCAT1, LPP, LRAT, LRCH1, LRP2, LRPPRC, LRRC3B, LRRFIP2, LSM5, LTBP2, LTBR, LTV1, LUC7L2, LY86, LYPD4, LYZL4, MAD1L1, MAF, MAFF, MAML1, MAP10, MAP2K3, MAPK1IP1L, MAPK8, MAT1A, MATR3, MAX, MDM4, MEN1, MGMT, MICU3, MKLN1, MLANA, MMD2, MMP14, MMP17, MON1B, MORC2, MORC3, MOS, MOV10, MRC2, MRM1, MSL2, MTCH2, MTHFS, MTHFSD, MTMR14, MYC, MYH4, MYH7B, MYO1B, MYSM1, NABP1, NALCN, NALF1, NANOS2, NASP, NBPF8, NCAM1, NCOR2, NDRG2, NECAB2, NELFA, NELL1, NEO1, NFATC3, NFATC4, NGFR, NHSL1, NKD1, NKD2, NKX2-3, NLGN1, NME1-NME2, NOL9, NPHP4, NPLOC4, NR3C2, NRBF2, NRXN1, NTRK3, NUDT3, NUP43, NXN, NXPH1, OAS3, OCA2, ODAD3, ONECUT3, OPCML, OR4N5, ORMDL3, OSBP2, OSBPL3, OSBPL9, OVOL1, P2RY6, P3H2, P4HA3, PAOX, PAPOLA, PARD3, PARG, PARPBP, PAX2, PBRM1, PCF11, PCMT1, PCNX4, PCOLCE2, PDE2A, PDE5A, PDE7A, PDGFRA, PEDS1-UBE2V1, PEG10, PER1, PFKP, PHF21B, PHGDH, PHLDA1, PHLDA3, PHLDB3, PHYKPL, PIMREG, PIWIL2, PKDCC, PLB1, PLCL1, PLD3, PLEKHA5, PLEKHA7, PLS1, PLXNA2, PLXNB2, PNKD, PNMT, PNN, PNPLA8, POC1B, POLR1D, POLR3H, PPARGC1A, PPM1A, PPM1E, PPME1, PPP1CB, PPP1R14C, PPP2R1B, PPP2R2A, PPP2R2C, PPP2R5C, PRAMEF12, PRDM1, PRKAG2, PRKAR1B, PRKCB, PRKN, PRMT2, PRPF6, PRPF8, PRR23C, PRSS36, PSMA5, PTK6, PTPN22, PTPRN2, PTTG1IP, PUS7L, PXDN, QRICH1, QSOX2, QTGAL, RAB11FIP3, RAB11FIP5, RAET1E, RAN, RAPH1, RBM7, RC3H2, RCBTB2, RCN1, RCOR1, RGR, RGS22, RIC3, RIIAD1, RIOK2, RIPOR1, RMI2, RNASEH2A, RNF214, RPL13A, RPS20, RPS24, RPS6KA2, RPS7, RUNX2, RYK, RYR3, S100A16, SACK1H, SAFB, SALL1, SAXO6, SCAND1, SCN4A, SCUBE1, SDHC, SEC23IP, SEC24A, SEC61A2, SEL1L3, SETMAR, SFRP5, SFTPB, SGSM3, SH3BP4, SH3GL3, SHC3, SIDT2, SIK1, SIRT1, SIX6, SKI, SLC15A4, SLC17A6, SLC25A13, SLC25A19, SLC28A2, SLC29A3, SLC37A1, SLC38A4, SLC44A1, SLC47A2, SLC5A3, SLC6A5, SLIT3, SMARCA4, SMARCC1, SMG6, SMO, SMOC2, SMTNL2, SNTB1, SNTG2, SNX2, SNX3, SNX4, SORBS1, SORCS3, SOX21, SOX5, SP140, SPAG6, SPATA16, SPATA6L, SPC24, SPG7, SPMAP2L, SPMIP3, SPOCK1, SPOP, SRPK1, SRPK2, SSTR5, ST14, ST20-MTHFS, ST3GAL2, ST6GAL1, STAP2, STC2, STK39, STRAP, STRN4, SYBU, SYNE1, SYNJ1, SYT9, SYTL2, TAMM41, TAP2, TAPBP, TAX1BP1, TBC1D14, TBC1D16, TBCD, TBL1XR1, TBX19, TCEA1, TCERG1, TCERG1L, TENM2, TENM4, TET3, THAP7, THBS1, THRB, TIGD6, TMEM132D, TMEM14B, TMEM243, TMEM65, TMTC2, TMUB2, TNFRSF19, TNK2, TNXB, TOX2, TP53, TPD52, TRAPPC9, TRIM14, TRIM36, TRIM40, TRIM72, TRMT6, TRPM4, TRPM6, TSBP1, TTC7A, TUBA1A, TUFT1, TUNAR, TUSC2, UBAC1, UBE2G1, UBE2O, UBP1, UCHL5, UGT8, VPS37D, VPS4A, VWA3A, WASHC5, WBP11, WDR33, WDR7, WDR70, WNT4, WWC2, WWTR1, XIRP2, XKR5, YJU2, ZBED11, ZBED8L, ZBTB21, ZC2HC1A, ZC3H12C, ZDHHC13, ZER1, ZHX2, ZIC2, ZMYND19, ZNF141, ZNF212, ZNF213, ZNF267, ZNF280D, ZNF365, ZNF524, ZNF529, ZNF592, ZNF609, ZNF787, ZNF83

Column: 13148_2024_1644_MOESM2_ESM.xlsx-Table_S7_wheeze_DMR-Unnamed_3
Genes (11): CACNB2, DLX4, FMOD, GSTT1, NUP43, QTGAL, RUFY1, SYCP1, TBC1D16, TRIM10, WNT9A

Column: 13148_2024_1644_MOESM2_ESM.xlsx-Table_S8_Mediation_Results-Unnamed_3
Genes (45): ABCF1, ABR, ATG4D, BAIAP2, BCKDHA, BCL9L, C8orf58, CATSPERB, CFAP53, CFAP99, COL23A1, DDX6, DIP2B, DPM3, DPP6, FAM177A1, FZD5, GRM4, HGF, JAKMIP1, LGALSL, MAEL, MFSD8, MINDY2, MROH5, MRPS6, MTBP, OCIAD2, PACRG, PFN2, PLEKHA2, POGK, PYGO1, RAB7A, RASA3, SCUBE2, SHC1, SLIT3, SPATA20, SPTBN2, TBC1D9, TRAIP, TRIP13, TSLIG3A, UBE2QL1

Column: 13148_2024_1644_MOESM2_ESM.xlsx-Table_S8_Mediation_Results-Unnamed_5
Genes (60): ABCC4, ABCF1, ABR, ATG4D, BAIAP2, BCKDHA, BCL9L, CAMKV, CATSPERB, CFAP53, CFAP99, COL23A1, DDR1, DDX6, DGCR8, DIP2B, DPM3, DPP6, FAM177A1, FGG, FZD5, GINS2, GRM4, HGF, JAKMIP1, LGALSL, MAEL, MEF2A, MFSD8, MINDY2, MROH5, MRPL13, OCIAD2, ODF1, OR6S1, PACRG, PACSIN2, PDLIM2, PFN2, PLEKHA2, POGK, PTPRN, PYGO1, RAB7A, RASA3, RPL5, SCUBE2, SEPTIN8, SHC1, SLC5A3, SLIT3, SPATA20, SPTBN2, STIM2, TBC1D9, TET3, TM4SF18, TRIP13, TSLIG3A, UBE2QL1

Column: 13148_2024_1644_MOESM2_ESM.xlsx-Table_S10_Cor_early_life-Unnamed_1
Genes (126): ABCB1, ABCC4, ADAMTS10, ADAMTS16, AGAP1, ALG1L2, ANKRD11, ARL4C, ASIC2, BABAM2, BNIP2, C1orf115, C2CD2, CACNA1C, CACNA1I, CAST, CATSPERB, CAV2, CCDC81, CCN1, CDH22, CDKAL1, CEBPB, CLU, CMTM7, COL24A1, COLEC11, CPZ, CST3, DDO, DHX15, DPP10, DUSP22, DYRK1B, ELFN2, EP300, EPHA6, ERAP1, FAM181A, FHL2, FOXO3, FTMT, GFPT2, GRK5, HCAR2, HDAC4, HINT3, HOXA1, HTR7, IPO5, KCNC3, KDM2A, KHDRBS3, LAMB4, LCE1D, MACROD2, MAEL, MAGEF1, MCAM, MEA1, METTL15, MIER2, MIS18BP1, MRPL16, MRPS5, MTIF3, MTUS1, MYDGF, N4BP3, NACA2, NEU4, NMUR1, NRG1, OPRM1, PADI1, PAN3, PCNX1, PDGFRA, PELI3, PGAM2, PIGG, PIK3C2B, PLEKHA6, PNPO, PPCDC, PPP3R1, PRMT2, PRR23A, PSTPIP2, PTPN2, PTPRU, RAB36, RALGDS, RBFOX1, RIMS1, RPRD2, RPS16, RPS6KA2, RUNX2, SALL3, SDF4, SGMS1, SHC1, SLC45A4, SLC6A5, SMYD3, TBC1D9, TFG, TIGIT, TIPE3, TMEM132C, TMEM51, TNFRSF9, TNNI1, TNNI3, TPGS1, TSPAN10, TUBGCP3, UBE2I, URI1, VWA1, WFDC2, ZFAND2A, ZFAT, ZFYVE28, ZZEF1
